Paper: PMC5882319
Gene lists read by software from the paper's tables and supplementary files (Rummagene). Names were converted to human gene symbols, whatever the organism studied; row order is not kept.

Column: oncotarget-09-16087.nxml--Gene_symbol; oncotarget-09-16087-s002.xls-Recurrent_vs_Non-recurrent-GENES; oncotarget-09-16087-s002.xls-18-GEP_Non-favorable_vs_Fav-GENES
Caption: The 18 expression signature genes identified are represented in Table **5**  The 18 expression signature genesANGPT2C1QACAV2CDKN1ADKK3EDNRAEXT1FGF9FMO2LAMP5MLPHPHLDA2RHOBTB3RUNDC3BSCG2SEMA3CSLC1A3TSPAN7
Genes (18): ANGPT2, C1QA, CAV2, CDKN1A, DKK3, EDNRA, EXT1, FGF9, FMO2, LAMP5, MLPH, PHLDA2, RHOBTB3, RUNDC3B, SCG2, SEMA3C, SLC1A3, TSPAN7
